Gene lists read by software from the paper's tables and supplementary files (Rummagene). Names were converted to human gene symbols, whatever the organism studied; row order is not kept.

Genes (7): HDAC10, HDAC9, HDAC6, HDAC8, HDAC4, HDAC5, HDAC11
Column: CRJ-14-780.nxml--Time

Paper: PMC7262100
